Gene lists read by software from the paper's tables and supplementary files (Rummagene). Names were converted to human gene symbols, whatever the organism studied; row order is not kept.

Genes (6): CCSER1, CHRM3, ECI1, SLC20A2, THSD4, ZNF200
Column: 12711_2025_Article_1020.nxml-Table_2-Gene

Genes (49): ABCA3, ANXA1, BICDL2, BRICD5, CASKIN1, CCSER1, CHRM3, CIST1, CLDN6, CLDN9, DKK4, DNASE1L2, E4F1, ECI1, HCFC1R1, IFI30, IL12RB1, IQCN, JUND, KREMEN2, MAP10, MAST3, MEFV, MLST8, MMP25, MPV17L2, NTPCR, PAQR4, PDE4C, PGP, PIK3R2, PKMYT1, POLB, PRSS23, RAB26, RAB3A, RNPS1, SLC20A2, SMIM19, THOC6, THSD4, TIGD7, TLE3, TNFRSF12A, TRAF7, VDAC3, ZNF200, ZNF213, ZNF263
Column: 12711_2025_1020_MOESM3_ESM.xlsx-Sheet1-Unnamed_14

Genes (15): EBF1, ELK4, FEV, GABPA, HNF4A, INSM1, NFKB1, NFYA, NKX3-1, PLAG1, PPARG, RELA, REST, TFAP2A, TP53
Column: 12711_2025_1020_MOESM4_ESM.xlsx-Hoja1-Unnamed_2

Paper: PMC12784492
